Paper: PMC11549862
Gene lists read by software from the paper's tables and supplementary files (Rummagene). Names were converted to human gene symbols, whatever the organism studied; row order is not kept.

Column: 12885_2024_13144_MOESM1_ESM.docx-5-RBP
Genes (18): CELF2, CNBP, CPSF6, CSTF2T, ELAVL1, FAM120A, GTF2F1, HNRNPA1, HNRNPL, IGF2BP1, IGF2BP2, IGF2BP3, NOLC1, RBMX, TAF15, U2AF1, U2AF2, ZC3H11A

Column: 12885_2024_13144_MOESM1_ESM.docx-5-RBP_1
Genes (22): AUH, DDX21, DDX5, EXOSC5, FMR1, FXR2, HNRNPM, HNRNPU, KHDRBS1, LARP7, NIPBL, NONO, PTBP1, PUM1, RBM12, RBPMS, SAFB, SLTM, SRSF2, WRN, XRN2, YWHAG
